Source: Rummagene, which extracts columns of genes from supplementary tables. Genes are given as human symbols even where the study used another organism, and not in the table's order.

Genes (38): TERT, SPARC, FGF2, FMOD, COL1A1, SIRT1, FBLN5, MYC, VCAN, NTF3, CCN1, RORA, TIMP2, SIRT2, BDNF, COL7A1, DDIT3, XPC, SDC1, NANOG, SOD2, MMP3, FBN1, HPSE, ELN, GADD45A, CCN2, FBN2, NQO2, GPX1, IGFBP3, COL4A1, HSPG2, TGFB1, POU5F1, VEGFA, NGF, LOXL2
Column: ICS-48-186.nxml-TABLE_1-Gene_name

Paper: PMC12877991
